Paper: PMC13785339
Source: Rummagene, which extracts columns of genes from supplementary tables. Genes are given as human symbols even where the study used another organism, and not in the table's order.

Column: mmc1.pdf-0-exposure
Genes (12): HLA-DQA2, GALNT3, NFXL1, CXCR2, H1-4, RETN, GPN3, HLA-DRB5, C3AR1, FCGR3B, CDK11A, ERAP2

Column: mmc1.pdf-1-RETN
Genes (6): VSTM1, RETN, THBS1, TIPARP, TPPP3, SIGLEC14
